Paper: PMC11016940
Gene lists read by software from the paper's tables and supplementary files (Rummagene). Names were converted to human gene symbols, whatever the organism studied; row order is not kept.

Column: CTM2-14-e1653-s003.xls-Sheet1-gene_id
Genes (141): CYP2R1, COXFA4L2, NDUFC1, NDUFS5, CYP1A1, PTGS2, NT5C2, BCS1L, CYP2C8, ECSIT, ATP5PF, ATP5F1E, COA6, NDUFB7, NDUFB1, ATP13A2, ATP11A, CYB5B, NDUFA8, NDUFA3, NDUFAF5, NDUFAF7, DMAC1, ATP5PD, SDHAF3, HIGD1A, CMC2, CYB5R5, NDUFS8, COA5, PET100, UQCC1, CYB5D2, NDUFB3, NCF4, COX6B1, COX20, NDUFV3, NDUFA9, NDUFB6, ACADVL, UQCC2, ATP2C1, CYP51A1, UQCRB, COX14, PTGS1, ACADS, UQCRH, ATP8B2, CYB5R4, POR, NDUFS4, COX6C, ATP5MK, DMAC2L, UQCR10, CYBA, ACADL, COX7A1, ATP8A1, NDUFV1, ATP5F1C, NDUFB4, ATP2A3, CYB5A, ATP1A1, NDUFB5, ATP10B, UQCRQ, ATP13A5, ACOXL, SOCS3, COX7C, NDUFA12, NCF2, COX7A2L, NDUFB11, SDHAF2, NDUFB9, SDHAF4, NDUFA11, ATP5MC2, CKAP2, NDUFB10, NDUFA2, COX17, NDUFAB1, ATP5ME, NDUFA5, UQCRC2, COXFA4, NDUFB2, CMPK2, ECHDC2, UQCRC1, SCD, NDUFAF2, ORM2, ATP5IF1, NDUFC2, ATP9B, NDUFA6, ATP10D, NDUFS6, NDUFS3, DCK, ATP13A3, SDHA, COX16, ATP6V0E2, ATP2A2, TMEM126A, CYB561A3, ATP5MJ, COX7A2, SDHD, CMC1, SCO1, NDUFB8, COA1, COX4I1, CYB5R1, COX5B, UQCC3, CYBB, SDHC, COA3, SDHB, NDUFAF8, NDUFA10, CAP1, SURF1, NDUFV2, ATP7B, CYP2S1, COX7B, NDUFA1, COA7, SDHAF1, ATP8B4

Column: CTM2-14-e1653-s003.xls-Sheet1-gene_name
Genes (149): COX4I1, CYBA, COX16, SDHB, NCF4, SDHAF4, NDUFB5, SDHAF2, CMC2, ATP10D, ACOXL, NDUFS8, CYBB, ATP5PF, SCO1, ACADVL, DCK, SDHC, COX7A2L, ATP5MJ, ATP8B2, ATP8A1, CYB5R4, NDUFB10, COX7A2, ATP7B, ECHDC2, COX6B1, COX5B, COA7, ATP13A2, ATP13A3, CYB561D2, CYP2S1, NDUFA10, MT-CO2, SCD, CYP2B6, NDUFS5, MT-ATP6, CAP1, SDHD, NDUFV2, CYB5R5, NDUFA8, UQCRQ, NDUFA1, CMPK2, SDHA, NDUFA11, DMAC1, NT5C2, NDUFC2, ATP10B, NDUFAB1, ECSIT, BCS1L, NDUFS6, COA5, ATP9B, NDUFB7, COX7A1, CKAP2, NDUFB6, SDHAF3, DMAC2L, ATP2C1, NDUFAF7, UQCC2, COX6C, CYB5D2, NDUFAF8, ACADL, COA3, ATP5PD, ATP6V0E2, NDUFA5, TMEM126A, COA1, NDUFV1, NCF2, PET100, MT-ATP8, MT-CO3, COA6, NDUFA3, NDUFAF2, COX14, UQCRH, COXFA4, NDUFB1, MT-CYB, NDUFB11, UQCRB, UQCR10, ATP5ME, NDUFV3, CYP2R1, COX20, ACADS, CYB5B, ATP5IF1, UQCRC2, NDUFA12, ATP1A1, ATP8B4, ATP5F1C, ATP2A3, ATP13A5, ATP5MC2, CMC1, NDUFB9, COX17, ATP5F1E, CYB5A, CYP2C8, PTGS1, COX7B, PTGS2, UQCRC1, CYP51A1, NDUFA9, NDUFAF5, SDHAF1, NDUFB3, CYB561A3, COX7C, UQCC3, ORM2, NDUFA6, COXFA4L2, NDUFB4, NDUFS4, NDUFC1, POR, NDUFA2, ATP5MK, SOCS3, NDUFB8, MT-CO1, NDUFB2, SURF1, UQCC1, HIGD1A, CYB5R1, ATP2A2, CYP1A1, NDUFS3, ATP11A

Column: CTM2-14-e1653-s003.xls-新120-gene_id
Genes (96): UQCC3, COA1, ATP5ME, COX7A2L, SDHAF1, NDUFB11, CKAP2, COA7, NDUFA5, NDUFA6, SDHC, CYP2R1, SDHB, SURF1, NDUFAB1, DMAC1, CYP2S1, CYB5R5, NDUFS5, CYBB, NDUFA8, CAP1, NDUFB10, NDUFB7, ATP5F1E, ATP5PF, PTGS2, NDUFA2, COA5, COX17, PTGS1, COX7C, UQCRC1, NDUFC1, ATP5MC2, COX5B, NDUFA9, NDUFC2, COXFA4, ORM2, SOCS3, ECSIT, NDUFB8, NDUFB6, COXFA4L2, ATP5MJ, NDUFB1, UQCRB, NDUFA10, COX16, ACADL, COX7B, COX7A2, CYB5R1, NDUFA11, ATP5MK, ECHDC2, ATP11A, CYP51A1, NDUFA3, CYB5R4, NDUFB2, COX20, CYP1A1, ACADVL, CYP2C8, COA6, COX4I1, UQCC2, ATP13A5, SCO1, COX14, UQCC1, CYB5D2, ATP5PD, SCD, COX6C, NDUFAF8, CMPK2, CYB5A, DMAC2L, NDUFB9, NCF2, SDHD, ATP8A1, CYBA, HIGD1A, PET100, NDUFA12, NCF4, COX7A1, SDHA, CMC2, UQCRH, SDHAF2, COA3

Column: CTM2-14-e1653-s003.xls-新120-gene_name
Genes (104): NDUFB1, COA5, CYB5R5, SURF1, COX4I1, ACADL, MT-CO1, ORM2, UQCRB, NDUFB6, HIGD1A, COXFA4L2, NDUFB10, COA6, NDUFB11, COX20, SDHC, NDUFC2, ATP5ME, MT-CYB, COA7, PET100, CYB561D2, COX7B, ATP5PF, CYB5A, SCO1, COX14, COX5B, NCF4, NDUFB8, CKAP2, ATP5MC2, NDUFAB1, ATP5PD, ATP5MK, NDUFA11, COX16, NDUFB2, ATP5MJ, NDUFA9, DMAC1, COX6C, UQCRC1, NCF2, DMAC2L, SDHAF2, NDUFA2, SDHAF1, COX7A2L, NDUFA12, MT-CO2, CYP2B6, NDUFAF8, ATP11A, CYP2C8, UQCRH, NDUFB7, PTGS1, CYBB, ECSIT, CYB5R4, NDUFA3, CYBA, CAP1, ECHDC2, CYB5R1, NDUFA6, NDUFA8, UQCC1, PTGS2, CYP2R1, SDHB, NDUFA5, CMPK2, COA3, COA1, COX17, MT-ATP8, NDUFS5, UQCC3, ATP5F1E, SDHD, COX7C, COX7A2, NDUFC1, SCD, CYP2S1, COX7A1, ACADVL, NDUFB9, ATP13A5, CYB5D2, MT-ATP6, SDHA, CMC2, COXFA4, SOCS3, CYP1A1, UQCC2, MT-CO3, NDUFA10, CYP51A1, ATP8A1
